Paper: PMC8976027
Gene lists read by software from the paper's tables and supplementary files (Rummagene). Names were converted to human gene symbols, whatever the organism studied; row order is not kept.

Column: 41467_2022_29346_MOESM5_ESM.xlsx-TableS4_outcomes-Gene_ID; 41467_2022_29346_MOESM9_ESM.xlsx-TableS8_Infection-Data_Averages-targetgene; 41467_2022_29346_MOESM8_ESM.xlsx-TableS7_Infection-data_individu-targetgene; 41467_2022_29346_MOESM3_ESM.xlsx-TableS1_SupTable_DedupedSeqsAnd-Gene_Name
Caption: fewer than 1% of gRNA with inefficient editing (i.e., mutational efficiency of less than **3**)  Supplementary Data 3
Genes (427): ABCB10, ABCD3, ACBD3, ACBD5, ACOT8, ACSL3, AFF1, AFF4, AGPS, AHCY, AHCYL1, AHCYL2, AIMP1, AIMP2, AKAP8L, AKAP9, ALMS1, AMBRA1, ANAPC1, ANAPC2, ANKHD1, ANKRD13A, ANKRD17, AP1M1, APP, ARFGEF1, ARFGEF2, ARHGEF12, ARRB2, ATAD3A, ATAD3B, ATL3, ATP2A2, ATP2A3, ATP2B1, ATP5F1B, ATP5F1D, ATP5PB, ATP5PD, ATP5PF, ATP5PO, ATXN10, BAG6, BCAP31, BICD2, BTRC, CALR, CALU, CAND2, CANX, CAPN1, CARM1, CASC3, CBFB, CCAR2, CCDC47, CCNT1, CD4, CDK9, CDKN2A, CEP170, CEP57, CERS2, CHAF1B, CHCHD1, CHI3L2, CHP1, CIAO1, CIAO2B, CKAP4, CKMT1A, CLGN, CLN6, CNTNAP1, COLGALT1, COMT, COPS2, COPS3, COPS4, COPS5, COPS6, COPS8, COX4I1, COX5A, COX6B1, CSDE1, CTNNA3, CTSB, CTSD, CUL1, CUL2, CUL4A, CUL5, CXCR4, CYB5R1, DAGLB, DARS1, DCAF1, DCAF11, DCAF16, DCAF8, DDA1, DDB1, DDX20, DDX49, DDX6, DHCR24, DIAPH1, DNAJB11, DNAJB2, DNAJC3, DNAJC7, DOHH, DOK1, DPY19L1, DPY19L3, DSC3, DSP, DYNC1H1, DYNC1I2, DYNC1LI1, EDC4, EDEM3, EEF1E1, EFEMP1, EIF2AK2, EIF3A, EIF3B, EIF3D, EIF3E, EIF3F, EIF3G, EIF3H, EIF3I, EIF3K, EIF3L, EIF3M, ELOB, ELOC, EMC1, EML3, ENDOD1, EPPK1, EPRS1, ERGIC1, ERGIC2, ERGIC3, ERLEC1, ERP44, EVL, EXOC4, FASTKD4, FBN2, FBXO3, FBXO6, FBXW11, FECH, FKBP4, FLAD1, FLCN, FLOT1, FNIP1, FOXC1, FUT8, G3BP1, G3BP2, GAK, GANAB, GEMIN2, GEMIN4, GEMIN6, GEMIN7, GIMAP5, GLG1, GOLGA1, GOLPH3, GPATCH4, GPS1, GPS2, GRB2, H3C11, H3C4, HACD3, HADHA, HADHB, HARS2, HAT1, HDAC3, HDDC2, HEATR1, HERC2, HEXIM1, HGH1, HLA-A, HM13, HNRNPH3, HSD17B12, HSP90B1, HSPA13, HSPH1, HUWE1, HYOU1, IARS1, IDH3A, IFT122, IK, IPO4, IPO9, ITGA4, ITGAL, ITGB2, ITM2B, IVNS1ABP, KARS1, KIAA2013, KIF21B, KIR3DL1, KIR3DL2, LARP7, LARS1, LDLR, LGALS3BP, LIMD1, LMAN1, LMAN2, LRPPRC, LRRC47, LSM12, MAGED1, MAGT1, MAPK6, MATR3, MCL1, MCM4, MCM6, MCM7, MCRIP2, MEPCE, MESD, MITD1, MLLT1, MMGT1, MOGS, MPG, MRPL11, MRPL42, MRPS28, MRPS9, MRS2, MSH2, MSN, MTCH1, MTCH2, MTHFD2, NAP1L4, NARS2, NCAPD3, NCOR1, NDUFB10, NDUFS8, NEDD4L, NEDD8, NFAT5, NFU1, NGLY1, NHERF1, NMT1, NOL12, NOLC1, NPM3, NUDC, OLA1, OS9, OSBPL3, OSBPL6, P4HA2, P4HB, PARP4, PDIA3, PDIA4, PDIA5, PDIA6, PELO, PGRMC1, PHB1, PHB2, PIP4K2A, PIP4P1, PLAA, PLOD1, PLOD2, PLSCR1, POLE, POLE3, POLE4, PON2, PPM1G, PPP1R12A, PPP2CB, PPP2R5E, PRDX4, PREB, PRKCSH, PRKDC, PRMT1, PSIP1, PSMA1, PSMB6, PSMD7, PSME3, PTGES3, PUM2, RAB5IF, RABGAP1, RANBP1, RANBP2, RANBP6, RARS1, RBBP7, RBM17, RCN1, RCN2, RECQL, RER1, RHOC, RNF126, RNF213, RNF5, RNF7, RNH1, RPN1, RRM2, RTN3, RTN4, RUVBL1, SCAMP3, SDCBP, SDCCAG8, SDF2, SDF2L1, SDF4, SDHA, SEC61A1, SEC62, SEH1L, SEL1L, SEPSECS, SERPINH1, SF3A3, SGPL1, SIRT1, SKIC8, SKP1, SLC27A4, SLC30A7, SLIRP, SMG6, SMN1, SMU1, SNU13, SPAG5, SPATS2, SPCS2, SPCS3, SQSTM1, SRRM2, SSBP1, SSR4, STOML2, STRAP, STUB1, SUCLA2, SUMF2, SUN1, SURF4, TAB2, TARS1, TBC1D15, TBL1XR1, THRAP3, THUMPD1, TIMM13, TIMM8A, TIMM8B, TMED10, TMED4, TMED9, TMEM11, TMEM160, TMEM192, TMEM38B, TMEM43, TOMM40, TOR1A, TOR1AIP2, TRPS1, TSLIG3A, TULP3, TXNDC5, TYSND1, UBA1, UBE2O, UBL4A, UBR2, UBR4, UGGT1, UNC45A, UNG, USP11, VAPA, VBP1, VCP, VDAC1, VDAC2, VDAC3, VIRMA, VTI1A, XPO1, XPO4, XPO5, YTHDF3, YWHAB, YWHAE, YWHAG, ZFP91, ZNF579, ZNRD2

Column: 41467_2022_29346_MOESM4_ESM.xlsx-TableS3_PointsThatHit-Gene_Name
Caption: less than 30% had changes in infection beyond the threshold (0.6, 0.56, and 0.57 log**2**)  Supplementary Data 2
Genes (149): ACSL3, AFF1, AIMP1, AMBRA1, ANKRD17, APP, ATP2A2, ATP5PO, BCAP31, CBFB, CCDC47, CCNT1, CD4, CDK9, CDKN2A, CEP57, CHAF1B, CHI3L2, CHP1, CIAO2B, CKAP4, CNTNAP1, COMT, COPS2, COPS3, COPS4, COPS5, COPS8, CSDE1, CUL1, CUL2, CXCR4, DARS1, DCAF1, DDB1, DDX20, DDX49, DDX6, DPY19L3, EEF1E1, EIF2AK2, EIF3D, EIF3E, EIF3H, EIF3L, EIF3M, ELOB, ELOC, EMC1, EPRS1, ERGIC3, ERP44, FBXO6, G3BP1, G3BP2, GEMIN4, GEMIN7, GIMAP5, GLG1, GPS1, GPS2, H3C11, HACD3, HDAC3, HEXIM1, HGH1, HNRNPH3, HUWE1, HYOU1, IARS1, IDH3A, ITGA4, ITGAL, ITGB2, KARS1, LARP7, LDLR, MATR3, MCL1, MCM4, MCM6, MCM7, MEPCE, MMGT1, MOGS, MSH2, NCAPD3, NCOR1, NDUFB10, NDUFS8, NFU1, NUDC, OSBPL3, P4HB, PARP4, PELO, PHB1, PHB2, PLSCR1, POLE3, PPM1G, PPP1R12A, PREB, PRKDC, PRMT1, PSIP1, PSMA1, PSMD7, RABGAP1, RANBP1, RANBP2, RARS1, RBM17, RECQL, RER1, RNF126, RRM2, RUVBL1, SDCCAG8, SDF4, SEC61A1, SEH1L, SEPSECS, SGPL1, SKP1, SLIRP, SMG6, SMU1, SNU13, SPCS2, SPCS3, SRRM2, SSR4, STOML2, STRAP, SUCLA2, TAB2, TBL1XR1, TIMM13, TMED9, TOMM40, TSLIG3A, UBA1, UBR4, USP11, VDAC1, VIRMA, XPO5, ZFP91

Column: 41467_2022_29346_MOESM7_ESM.xlsx-PAML_Results-Gene_name
Caption: establishing or escaping interactions drive recurrent rounds of adaptation and counter-adaptation at protein–protein interaction interfaces**5**  Supplementary Data 5
Genes (81): AFF1, AMBRA1, ANKRD17, ATP2A2, CBFB, CCNT1, CD4, CDK9, CEP57, CHAF1B, CHP1, CNTNAP1, COPS2, COPS3, COPS4, COPS8, CSDE1, CUL2, CXCR4, DDB1, DDX6, EIF3D, EIF3E, EIF3H, EIF3M, EMC1, ERGIC3, ERP44, G3BP1, GLG1, GPS1, HDAC3, HEXIM1, HGH1, HNRNPH3, HUWE1, HYOU1, ITGA4, ITGAL, LARP7, LDLR, MATR3, MCM6, MEPCE, MMGT1, MOGS, MSH2, NCAPD3, NCOR1, NDUFB10, NUDC, P4HB, PARP4, PELO, PHB1, PHB2, PREB, PSIP1, PSMA1, PSMD7, RANBP1, RANBP2, RARS1, RBM17, RNF126, RUVBL1, SDCCAG8, SEC61A1, SGPL1, SKP1, SLIRP, SMG6, SPCS3, STRAP, TIMM13, TMED9, TOMM40, UBA1, USP11, VDAC1, XPO5

Column: 41467_2022_29346_MOESM6_ESM.xlsx-Interactor_List-GENE_SYMBOL
Caption: no significant change in cell count over time. Of the 86 candidate host factors, **4**  Supplementary Data 4
Genes (432): ABCB10, ABCD3, ACBD3, ACBD5, ACOT8, ACSL3, AFF1, AFF4, AGPS, AHCY, AHCYL1, AHCYL2, AIMP1, AIMP2, AKAP8L, AKAP9, ALMS1, AMBRA1, ANAPC1, ANAPC2, ANKHD1, ANKRD13A, ANKRD17, AP1M1, APP, ARFGEF1, ARFGEF2, ARHGEF12, ARRB2, ATAD3A, ATAD3B, ATL3, ATP2A2, ATP2A3, ATP2B1, ATP5F1B, ATP5F1D, ATP5PB, ATP5PD, ATP5PF, ATP5PO, ATXN10, BAG6, BCAP31, BICD2, BTRC, CALR, CALU, CAND2, CANX, CAPN1, CARM1, CASC3, CBFB, CCAR2, CCDC47, CCNT1, CD4, CDK9, CDKN2A, CEP170, CEP57, CERS2, CHAF1B, CHCHD1, CHI3L2, CIAO1, CIAO2B, CKAP4, CKMT1B, CLGN, CLN6, CNTNAP1, COLGALT1, COMT, COPS2, COPS3, COPS4, COPS5, COPS6, COPS8, COX4I1, COX5A, COX6B1, CSDE1, CTNNA3, CTSB, CTSD, CUL1, CUL2, CUL4A, CUL5, CXCR4, CYB5R1, DAGLB, DARS1, DCAF1, DCAF11, DCAF16, DCAF8, DDA1, DDB1, DDX20, DDX49, DDX6, DHCR24, DIAPH1, DNAJB11, DNAJB2, DNAJC3, DNAJC7, DOHH, DOK1, DPY19L1, DPY19L3, DSC3, DSP, DYNC1H1, DYNC1I2, DYNC1LI1, EDC4, EDEM3, EEF1E1, EFEMP1, EIF2AK2, EIF3A, EIF3B, EIF3C, EIF3D, EIF3E, EIF3F, EIF3G, EIF3H, EIF3I, EIF3K, EIF3L, EIF3M, ELOB, ELOC, EMC1, EML3, ENDOD1, EPPK1, EPRS1, ERGIC1, ERGIC2, ERGIC3, ERLEC1, ERP44, EVL, EXOC4, FAM133B, FASTKD4, FBN2, FBXO3, FBXO6, FBXW11, FECH, FKBP4, FLAD1, FLCN, FLOT1, FNIP1, FOXC1, FUT8, G3BP1, G3BP2, GAK, GANAB, GEMIN4, GEMIN6, GEMIN7, GIMAP5, GLG1, GOLGA1, GOLPH3, GPATCH4, GPS1, GPS2, GRB2, H3C11, H3C4, HACD3, HADHA, HADHB, HARS2, HAT1, HDAC3, HDDC2, HEATR1, HERC2, HEXIM1, HGH1, HLA-A, HM13, HNRNPH3, HSD17B12, HSP90B1, HSPA13, HSPA6, HSPH1, HUWE1, HYOU1, IARS1, ICAM2, IDH3A, IFT122, IK, IPO4, IPO9, ITGA4, ITGAL, ITGB2, ITM2B, IVNS1ABP, KARS1, KIAA2013, KIF21B, KIR3DL1, KIR3DL2, LARP7, LARS1, LDLR, LGALS3BP, LIMD1, LMAN1, LMAN2, LRPPRC, LRRC47, LSM12, MAGED1, MAGT1, MAPK6, MATR3, MCL1, MCM4, MCM6, MCM7, MCRIP2, MEPCE, MESD, MITD1, MLLT1, MMGT1, MOGS, MPG, MRPL11, MRPL42, MRPS28, MRPS9, MRS2, MSH2, MSN, MTCH1, MTCH2, MTHFD2, NAP1L4, NARS2, NCAPD3, NCOR1, NDUFB10, NDUFS8, NEDD4L, NEDD8, NFAT5, NFU1, NGLY1, NHERF1, NMT1, NOL12, NOLC1, NPM3, NUDC, OLA1, OS9, OSBPL3, OSBPL6, P4HA2, P4HB, PARP4, PDIA3, PDIA4, PDIA5, PDIA6, PELO, PGRMC1, PHB1, PHB2, PIP4K2A, PIP4P1, PLAA, PLOD1, PLOD2, PLSCR1, POLE, POLE3, POLE4, PON2, PPM1G, PPP1R12A, PPP2CB, PPP2R5E, PRDX4, PREB, PRKCSH, PRKDC, PRMT1, PSIP1, PSMA1, PSMB6, PSMD11, PSMD7, PSME3, PTGES3, PUM2, RAB5IF, RABGAP1, RANBP1, RANBP2, RANBP6, RARS1, RBBP7, RBM17, RCN1, RCN2, RECQL, RER1, RHOC, RNF126, RNF213, RNF5, RNF7, RNH1, RPN1, RRM2, RTN3, RTN4, RUNX1, RUVBL1, SCAMP3, SDCBP, SDCCAG8, SDF2, SDF2L1, SDF4, SDHA, SEC61A1, SEC62, SEH1L, SEL1L, SEPSECS, SERPINH1, SF3A3, SGPL1, SIRT1, SKIC8, SKP1, SLC27A4, SLC30A7, SLIRP, SMG6, SMN1, SMU1, SNU13, SPAG5, SPATS2, SPCS2, SPCS3, SQSTM1, SRRM2, SSBP1, SSR4, STOML2, STRAP, STUB1, SUCLA2, SUMF2, SUN1, SURF4, TAB2, TARS1, TBC1D15, TBL1XR1, THRAP3, THUMPD1, TIMM13, TIMM8A, TIMM8B, TMED10, TMED4, TMED9, TMEM11, TMEM160, TMEM192, TMEM38B, TMEM43, TOMM40, TOR1A, TOR1AIP2, TRPS1, TSLIG3A, TULP3, TXNDC5, TYSND1, UBA1, UBE2O, UBL4A, UBR2, UBR4, UGGT1, UNC45A, UNG, USP11, VAPA, VBP1, VCP, VDAC1, VDAC2, VDAC3, VIRMA, VTI1A, XPO1, XPO4, XPO5, YTHDF3, YWHAB, YWHAE, YWHAG, YWHAZ, ZFP91, ZNF579, ZNRD2

Column: 41467_2022_29346_MOESM10_ESM.xlsx-Validation_Data-Gene
Caption: and cell counts from the multiplexed validation experiment screen are available in Supplementary Data **8**  Supplementary Data 8
Genes (88): AFF1, AMBRA1, ANKRD17, CBFB, CCNT1, CD4, CDK9, CEP57, CHAF1B, CHP1, CNTNAP1, COPS2, COPS3, COPS4, COPS8, CSDE1, CUL2, CXCR4, DCAF1, DDB1, DDX6, EIF2AK2, EIF3D, EIF3E, EIF3H, EIF3M, ELOB, ELOC, EMC1, ERGIC3, ERP44, G3BP1, GLG1, GPS1, H3C11, HDAC3, HEXIM1, HGH1, HNRNPH3, HUWE1, HYOU1, ITGA4, ITGAL, LARP7, LDLR, MATR3, MCM6, MEPCE, MMGT1, MOGS, MSH2, NCAPD3, NCOR1, NDUFB10, NTF4, NUDC, P4HB, PARP4, PELO, PHB1, PHB2, PPIA, PREB, PSIP1, PSMA1, PSMD7, RANBP1, RANBP2, RARS1, RBM17, RNF126, RUVBL1, SDCCAG8, SGPL1, SKP1, SLIRP, SMG6, SNU13, SPCS3, STRAP, TIMM13, TMED9, TOMM40, UBA1, USP11, VDAC1, VIRMA, XPO5
